Gene lists read by software from the paper's tables and supplementary files (Rummagene). Names were converted to human gene symbols, whatever the organism studied; row order is not kept.

Genes (8): UGT1A1, UGT1A10, UGT1A3, UGT1A6, UGT1A7, UGT1A8, UGT2B15, UGT2B7
Column: molecules-15-03578.nxml--Isoforms
Caption: presence of Andrographis paniculata and Orthosiphon stamineus extracts and the results are presented in **Table 2**  IC50 of UGT IsoformsAndrographis paniculataUGT1A1UGT1A3UGT1A6UGT1A7UGT1A8UGT1A10UGT2B7UGT2B15

Paper: PMC6263374
